Paper: PMC4082627 (part 3 of 3)
Source: Rummagene, which extracts columns of genes from supplementary tables. Genes are given as human symbols even where the study used another organism, and not in the table's order.

Column: 12864_2014_6197_MOESM8_ESM.xlsx-GATA3_only-Gene_Name
Genes (1470): PDIA6 MN1 ZG16 MTA3 SPTLC2 PEX13 NOL10 PNKD HTR2A PTDSS1 AMDHD1 AKAP13 HOXC13 COX16 RPRD2 TENT5C CELF3 MTERF3 KLHL28 EDEM3 SLC22A9 BTD SEMA3C TPD52 TNS3 MDM4 FZD1 ADORA2A BCL2 FBXO33 B4GALT5 ITGB5 TRIM32 COL12A1 OSGIN2 CD164 CADPS2 YWHAZ PLCG1 LPP GRIP1 UBE2H TTF2 LMNB1 SOCS2 BCL9 ZDHHC7 PTBP2 PLS1 IGHMBP2 RPRM NBAS PSPC1 BMPR2 CASQ2 CAB39L SLC26A7 MAN1A2 MCUR1 SLC2A8 FBXW2 FAM178B TDRD5 ESD HAS2 ERG S100P VXN VIM PSKH2 EMILIN3 S100A11 NME7 F2RL1 YLPM1 BCL2L1 KCNC1 PIP4P2 TMPRSS11E SMYD3 RBBP8 SOCS5 WBP1L TBL1XR1 INTS2 KCTD18 EGF ELAPOR1 BNC2 FAM91A1 CDH18 SULF1 ZNF592 NTRK1 SETDB1 ATP5MC3 SDR42E1 PPP2R5C AKAP19 POFUT1 B3GNT6 USP25 PIK3CB PURB CBS ELOVL7 ADCY9 SLITRK1 LRRTM3 EYA2 TPBG SYTL2 NPTN MRPS30 ATP2B1 VAC14 PRLH CHML NFIA APOH UBE2D2 RAD54B NKX6-1 WNT7B TNRC6A SLC7A13 PLCG2 RYK CNNM4 GOLT1A KIF26A ATG16L1 SHROOM1 TNFSF8 SNN G2E3 DKK2 WASL PLCXD2 DOCK8 ASNSD1 MAB21L3 SPTSSA EPC1 CHGB ABCA10 PLSCR4 RUNX1T1 PDIK1L TMEM116 TOMM6 NCALD ARL14 NUBP1 SIPA1L3 CCDC83 ZNF704 UBR5 MAP7 KCNH7 RANBP9 SPRY1 FSIP2 PRKCE FZD8 EDN3 THBS2 SIPA1L2 BCL2L10 MMP17 GLRA1 HACD3 ERN1 LSM3 BAHCC1 TES ACTB NAA20 ESYT2 TNP1 MEMO1 CACNG6 RASGEF1B RFTN1 NXPH1 CRADD POLG SLC25A51 PSMB1 NR2F2 PLPP3 EML1 FBXO43 TBCA ANXA2 MDM2 TBC1D31 RNF130 SLC9A8 NCOA2 NOPCHAP1 KCNK2 AVL9 ARSB XYLT1 CYP19A1 STN1 PRG4 NSUN6 ANKFN1 SHISA2 RNF139 BRINP3 STK31 SPATA31D1 TUBA3C BORCS5 SAP30BP TMEM242 EEIG1 NEK7 TSPYL5 STON2 ZHX1 PSMB4 RNF103 GLIS3 DLG2 KDM2A PXDNL CSNK1A1 ATP1B1 VEPH1 GRHL1 TMCC3 LAPTM4B LPCAT1 UBL3 EFCAB3 ANKRD46 AKAP12 PCDH10 SLC39A8 PLEKHG3 PTGER4 SLMAP GDAP2 SLC30A8 ETV3L ARID3B VPS13B CEP350 KCMF1 ARHGAP24 ARHGAP21 EPHA4 SOX9 WDR72 PGPEP1L IL1R1 ADARB1 ZSWIM6 ATF3 TMOD2 SPTSSB OSBPL9 FKTN GDNF ADGRF1 AIF1L SNX29 HNMT CD58 PRIM2 DCP1A SPAG17 TRAF3IP2 HTR1E DAP AKAP11 EIF4B CCDC152 ZC3H14 DLG5 TNFSF18 SPIRE2 MSMP STXBP4 ARL5B SYT2 SH3GL3 SIDT1 TMEM120B UACA RAP1B SYBU DSTN KLF10 INO80 KCNC2 CYRIA EPAS1 PLSCR5 MRC2 MAB21L2 PLOD2 ZNF462 ZDHHC3 OXR1 TMPRSS15 RAB10 CALCR EBAG9 BCHE SH3PXD2B KMT2C TTC28 CHGA KLHL2 SLC24A4 NACC2 ATAD2 HS3ST3A1 CACNA1E MCC KLF7 PPP1R3D TARS1 GPR87 ATPAF1 KRT8 TRIT1 SYCP1 DIP2B STAG1 THEMIS RIPK4 PRELID3B DUT TLK2 DERL1 STPG2 ZFHX3 SIL1 IL36R ANKRD50 SLC1A4 KNOP1 EDN2 LYPLAL1 LSM6 DPYS VTI1A ERBB4 PHF3 GLI3 ZBED2 DCAF4L2 COQ6 NOX5 NTM BAGE4 WWP1 CLSTN2 WDR93 DAD1 FAM20A CD55 TXK EFCAB10 RELL1 GMFB TYRP1 BAGE FAM174B PABPC1 TMC5 ATP1A1 PRKAR1A TRIB3 SLC41A2 YPEL5 COLEC10 SLC13A1 ACTL7A BCAS3 AHR CAPN2 BTBD9 NFIL3 TMEM74 LIMA1 CENPW METTL9 SLC25A3 CDH4 ADAMTS18 MACROH2A1 CLRN1 ID4 FAM32A ENC1 DEGS1 ARHGEF28 IFT122 CHLSN SEMA5B CACNG4 TNS1 AXIN2 SIX3 STK3 SPOP SGMS1 SLC24A3 ADCK1 RNF32 CC2D1B MYORG RXRA PKHD1L1 C1orf21 GCA MARCKS ECHDC3 HMGCS1 TSGA10 CRBN CFAP90 CLTC DHRS1 KRT7 PDP1 GIN1 LAMB1 CHMP3 GPR65 SCG3 FOXD2 AMIGO2 SPAG1 C16orf95 SKAP1 MAPK6 RAB6C HES1 PRKCA SLC16A7 TMEM65 RCBTB1 LYPD6 COL28A1 TBC1D30 PPP1R12B IZUMO2 MTSS1 CASD1 GNA12 SEMA3E SDK1 KRTAP19-8 SLC38A2 PSMD12 KRTAP10-3 RAD23B C19orf12 SLC35F3 RGS18 MAP3K3 FRS2 DOK5 PPP3CA ADNP HMGCLL1 PICALM SYPL1 RAB3IP KLHL38 ZHX3 CDH1 AFF3 KDM5B BLM ZNF703 TRAPPC9 STOX1 ZBTB10 ADRB2 FGF10 SLC24A5 PHF14 UBE2T PKP4 ENPP2 TRPM7 KRT3 SMAD2 SMURF2 DYRK2 TNFSF10 CCNL1 STARD13 TET2 PPP1R17 JARID2 SHQ1 SASH1 PPP1R15B THBS1 SLC25A19 LRBA PRMT7 NCOA1 SLC27A2 IMMP2L SLC38A4 NIPAL2 CDK8 RPL37A SUCO MON2 SUCLA2 ST6GALNAC4 EVA1A ZNF281 TRAP1 TMEM140 LYSMD2 MPDZ SPATA12 MYT1 RIPK2 TMOD3 OSR2 CSTPP1 NAA38 FBXO32 OTUD6B TFAP2C ANKRD30A GTF2A1 ARID5B CAND1 MECOM SPRY4 GNA13 TYW2 COA8 GULP1 HINT1 CFAP418 NIBAN1 RAD18 SHCBP1L SEMA4C RUSC2 SIRT4 MSX2 ACP3 ANGPT1 PLK2 PTPDC1 AURKA ELMOD2 NUDT12 TAFA2 PIP LRFN5 CORO2A ESR1 CALB1 AKIRIN2 SAMD10 LOC728392 PSD2 LRRCC1 KLF6 INPP4B P2RY2 TUNAR POLR3C MAPKAPK5 CAMLG CRIM1 CPNE5 FZD6 KSR2 METTL4 EIF3E CACYBP BRDT PTPN4 MFSD1 FFAR2 CXXC4 TLE4 ZNF804A TBC1D2 DENND1A PPP4R3B KICS2 RAD51B STX6 PLCB1 TM4SF1 MSRB2 SH3TC1 NEDD4 INSIG1 KRR1 BAHD1 GJA3 DAB2 NEUROD1 SLC4A10 MIER3 RNF43 TDRKH SCNN1G ARPP19 DTWD1 GHSR LYZL1 AP5S1 DCP2 PAM RARB SLITRK6 ST3GAL2 PLEKHF2 UBE2N KAT6B CEP112 HIVEP1 DAPK1 SELE VIRMA RIMS2 SYT10 VMP1 BZW1 ONECUT1 DPM1 ZNF217 CEP120 SPATS2L TRIQK HDC ITGA4 DNAH5 OSBPL8 DCBLD1 TCP11L1 CDCA7 PPP4R4 NUDT7 DCAF7 MAP2K3 CTSB LRRC37A3 MMP16 APBB2 GOLM1 CRTC3 EYS GPHN PHLDB1 THSD4 GPHRB SPRY2 PPM1B ADCY1 RIN2 NKAIN3 FZD7 SLCO6A1 P4HA1 LUZP2 ZNF536 ZNF572 G3BP2 PDE9A CCDC34 MSH6 SLC19A2 LRIG2 SLC60A1 PITPNC1 TBC1D5 UNK SOX2 ARSG KCNS2 ABCA1 FAM124B NSMCE2 MCF2L2 HNRNPA2B1 TMEM72 ABCA5 CD180 CDYL2 LRATD2 SFXN3 CREBRF DSCAM STAM2 NBPF4 NCKAP5 NEMF RBM47 NR5A2 ERG28 CD47 GBGT1 GRAMD1A ICA1 INTS8 GNA14 LMOD3 ADD3 SEC11A ARHGAP12 CSNK1G3 MYL12B KAZN GDPD1 HDGFL3 PRR11 EXOC4 LRP1B BRMS1L CDH8 SULT6B1 CNOT2 H3-3B FABP5 HOXB1 ZDHHC20 PHTF1 FEM1B DGLUCY NFKB1 IQCJ GLDN SOX13 SLC1A3 UNC13C ZFP36L1 MITF FOXC1 SOWAHB BFSP1 MTDH MREG MED13 PROKR1 PCOLCE2 HRH3 FHIT SRGAP1 MRTFB KIAA1958 PTX3 CBR4 SUSD6 STC2 CRACDL ICAM2 GSX2 OTUD7B CD101 USP50 LYPD1 ACKR3 PPP1R1C MAGEF1 MIOS HMOX2 COX8C ZNF608 CDH26 ATF7IP MARK4 ERRFI1 GCNT1 AKAP6 ZNF662 TGFBR2 ZNF764 ABL1 SYT12 SPATA17 IBA57 WFDC5 SLC39A10 TOP1 SYCP2 TAFA5 RGS22 AGR2 IL6 RNF19B ETS2 LY6H CPQ TEP1 IL16 NBN NRCAM UBE4B FAM120AOS PSMC5 PTH2R ZFPM2 CDK5RAP2 NSUN7 CREBBP KLF13 SMIM14 ATP6V1H TRPS1 DMXL2 HCRTR2 TMEM64 CD3E CD2 MSI2 EEA1 GARIN2 PLA2G4D SACK1B BMP5 AP2S1 MTCL1 RBL2 ELL2 PRLR PACS1 TRIM42 VCPIP1 HERC1 SNTB2 PEF1 ESRRG EMC2 TCF7L1 CHD6 SLC22A16 UBE2E2 TUBB1 HECTD1 PLA2G4A SI TNFAIP8 LPIN2 TUFT1 DMRT2 PHACTR1 MATN3 VAV3 TNFRSF11B MSANTD1 SPATC1L GRAMD1C ACYP2 LGALS3 TBX3 RNF145 VGLL4 LRRC42 ZNF697 TMBIM1 HPSE2 CASR AGO2 CLK3 SOX5 TGM2 SEMA3D EEIG2 SH2D3C LDHAL6B GPR52 NDUFB9 ZFP64 CTNND2 ATP6V1C1 TEX101 ZNF718 TMEM150C ANKS1B RUNX1 THEM5 DCTN1 SATB1 TP63 FSIP1 PFKP BASP1 LRP2 SRSF1 RRM2B KIF2A RND3 PARD3 CACHD1 IKZF2 MIXL1 SCHIP1 INAVA MLLT10 GJA8 UQCR10 RELT NOTCH2 ATRNL1 IWS1 PPP2R3A EFHD1 TSPYL1 GRHL2 FAHD1 TSPAN2 ADIPOR2 PTGER2 ACOT12 TCP11L2 RPL22L1 KRT20 TPTE POM121L12 CRISPLD2 PCDH7 ARHGEF26 METTL15 LIMCH1 PTPN21 MAP3K19 BPTF GATA3 UQCRHL AAGAB PYGL CPEB4 TMEM38B CEP95 KCTD3 PTPRQ KTN1 ITGB6 DUSP10 TMTC2 TMX4 POU5F1B WWC1 NOVA1 SPPL2A SPPL3 CXCL13 DBNDD1 ARL4A GDPD4 GALNT16 CUEDC1 FAM234B OTUD1 NTAQ1 PRKAA2 PPARD SLC7A1 ZMYND11 RGMA PTPRJ ANKEF1 PRPF18 ITGB1 HMCN1 RNF19A CPNE3 EGLN3 PLXNA1 HOOK1 GHITM SRRM1 RHOBTB3 CAP2 TM4SF18 FRG1 S100A10 AP3S1 BANK1 TMEM67 MACF1 TGFB2 FOXP1 RPA3 SELENON MYO5C PRDM9 HS6ST1 CD83 AZIN1 PSMG1 ADAMTS17 MACO1 PLCL1 GREB1 NINL RAG2 LRRC49 DLG1 AP1S3 ZC3H13 TEX2 TRIM54 PALMD ATP6V0D2 SNX2 TSHB ADAM2 SEMA6A ATP6V1F TANK ADCY5 ARMC5 CCN5 ACTL7B KCNJ8 NUP35 MAGI3 KDM4C GABPB1 CCSER1 KLC2 GALNT3 NAV2 DCN RUBCNL FILIP1L TMPRSS13 MAP3K2 PRKACB ATP2C2 GAREM1 NRSN1 TLE1 ARHGAP40 EPB41L5 GPATCH2 TACO1 RMDN1 GPR137 NFIB NECAB1 METTL2A AARD SLA EMC3 GLYATL3 PPM1H PTPRC FBXL14 EVL SYDE2 NOM1 SNX13 KCNV1 RPLP1 CHPF2 SNTB1 UBE3C ACSL3 ALKAL2 CXCR4 XTBD1 FANK1 KIF4B KLHL5 SLC38A1 EFHB PRKD1 CCNG2 SERPINC1 CYB561 TSHZ3 GALNTL6 PHLDB2 DENND3 PDE4D THEM4 DECR1 CD96 TIMCC FAM217B PAPOLB ATP8B4 VIPAS39 RANBP10 PTPRT PTP4A2 ABCA12 KCNS3 WNT11 CDK14 ALDH1A3 PRPF38B TNRC18 CPO SNX16 ZMYM2 JCAD ICOS TEKT5 TSPEAR SLC38A6 NELFCD ADGRA2 GLCCI1 UBA5 ORC2 RAB27A SMAD3 PHACTR3 GALNT7 CAPN13 CNGB3 GNAQ EPHA3 ATP5F1E ALX1 CETN3 CCDC81 PAWR MBOAT2 ZHX2 DHX40 SH3BP5 COX6C NFYB GRHPR GBE1 NVL SDC4 NARS2 GPR151 EMP2 THADA ARHGAP32 FOXL2 ELF3 CNTN2 PTPRK IL22 C19orf47 NOL11 YPEL2 CCDC170 WASHC5 IGF2BP1 CLCF1 CYP27B1 IQSEC3 VANGL1 EMCN RASSF3 FGF7 SLC10A5 HS2ST1 FIGN RDH16 SLC4A8 SUCNR1 COX17 NRARP TEX47 KALRN TSC22D2 KCNK9 TECRL BRWD1 GPR139 OTULINL GSK3B LEO1 FBXW7 CDKAL1 VTCN1 ADGRL2 ANXA13 KBTBD2 CHRNA9 OTOS ZFAND6 TOP6BL ZBBX KLF4 FOXA2 AP4E1 FMO5 RPS29 SSTR1 GCNT2 DST CDC42EP3 XPNPEP1 KNTC1 MYO1B AGGF1 DPY19L1 HMGCS2 CDH12 YES1 CAST GRIP2 BMPR1B HELZ DORIP1 MAF IL20RB SIX2 SSPN C1QTNF9 CSRNP2 RCAN3 PCSK2 DAPL1 CCDC47 MTPAP DDAH1 IFNG SDC2 HIF1A CHL1 EXOC6B YY1AP1 PLXDC2 SQLE RC3H1 ETNK1 CRNN PKIB NRP1 FUT9 TUBA1C HEG1 BACH1 ZCCHC7 COG3 SP3 PKIA DNAJB6 TRIM25 TFPI GRIK2 PRELID2 PDSS2 SORCS1 B4GALNT2 FBXW11 SRBD1 DCUN1D1 NKX2-4 ZNF831 DEPDC1B SH2D4B TBK1 SNX31 ECSIT LMX1B IVNS1ABP WWOX H2AC21 GPD2 ZNF385B FCRL3 MAPKAP1 RHOB CCDC125 SH3RF2 FAF2 NRIP1 LGALS8 ANKRD1 FER1L6 MAP3K1 ENTREP1 SALL3 SETD5 ATP10B NMD3 C17orf58 PGAP1 GRAMD2B EML5 HYDIN DDX42 TEAD1 TMEM17 PPFIBP2 INPP5D ARNT2 BIRC6 SPOPL AGPAT2 IFFO2 SPMIP5 ALOX15B CRB1 ATG4C ACBD6 DLD CCDC54 INSYN2B PTRH2 BOD1 BICD2 BBS9 ATXN7L3B ESRP1 PXDN FLVCR2 FNBP1 SHTN1 RPL38 RAVER2 BBS4 SLC9A2 HTR2B SLC25A25 SP4 OTOL1 NPNT RAPGEF1 STK32B CDYL SYT1 BCL11A RGS6 FAM110B VHLL ADGRF3 CACNG1 EFNA5 GADL1 OR2V2 SGK3 EHBP1 RASA2 RAB35 ADGRB3 LMOD2 SLC25A36 MAP3K20 RGSL1 KCNJ3 LRCH1 NAT1 UBXN2B HELLS H3C3 LYPD6B RIPOR2 QSOX1 AMBRA1 GASK1B CUX1 SEMA4D SPINK14 ABRA FGD5 BRD7 CSRP1 TMEM168 GRB2 GRXCR2 ATXN7 SHH MMD XBP1 CSTF1 SMG8 MINDY3 CFTR LRP12 SYK NAALADL2 TRIB1 POLG2 KITLG ATOSA COCH PIP4K2A PRRC2B WASHC3 COL11A1 SLC25A24 GNB5 CDH11 IRF5 USP8 KIAA1614 ADAM30 BTN3A2 PARN ABHD12B NDUFS4 TATDN1 TENM4 SVIL UGT2B10 SCGB3A2 GOLPH3L CARTPT PIGC EML4 DHRS9 RBMS1 FSCB SOS2 FAM227B COL5A1 CBLN4 FOXA1 CLDN3 ERLN ANKRD11 TMEM87A PYGB FOXJ3 ISL2 FSTL5 EPHA6 TANC2 KCNG1 FAM228A ZNF706 DAB2IP HCAR2 STRADA PHOSPHO1 CA2 EFNA3 TIPE3 KCNMB4 RSPO2 GXYLT1 ELF1 FAM209A LY86 BCL3 IGFBP3 PTK2 CYTH3 GCLC EFCAB13 ARL6 MYO5A SYNDIG1 PRKACA ST8SIA4 OR1D5 CNBD1 NUDCD1 TMEM53 CTTN BMPER ERC2 FLG2 MKX

Column: 12864_2014_6197_MOESM8_ESM.xlsx-ZNF217_GATA3-Nearest_Ensembl
Genes (720): PLD5 NTMT2 PKP1 BZW1 LMOD3 AMOTL2 WWC2 EIF4E3 GNAQ SLC39A6 SACK1B THEM4 SLC31A2 VAT1L LAMB1 ABHD2 HIF1A LRP1B GBE1 HACE1 GLIS3 RAD54B DENR MINDY3 EXT1 MC5R SFXN1 GNA12 WDSUB1 KRT8 CTSK EPB41L4B TCF7 FAM217B ZNF704 SUCLA2 PXN NAPG DNPEP MGMT PTP4A2 AADAC CADPS2 CYP19A1 NRBP1 ESR1 KCNV1 PPP2CA SP2 PIP4K2A MAFB ACTN1 VMP1 SMAD3 MAP7 CNBD1 SPTBN1 PERP CEACAM3 DNAJC5B PLXDC2 SPTSSB RIMS2 ABCA1 E2F2 CD55 SPAG17 CNOT11 PPP1R1C ECH1 VANGL1 USP54 NCOA2 FSTL5 ZHX1 PDLIM5 MBNL1 TAF13 LRRC4C TMTC2 NRP1 CEP112 GALNTL6 RAB29 ATOSA TMEM131 PTGFRN KCNS1 SLC45A1 RBM44 STK17B CDH26 OSMR MYBPC1 MMADHC RABGAP1L NABP1 UBR5 SLC2A2 SLC27A2 CEP120 RTP5 OTOL1 PPP3CA TM4SF1 PLEKHA6 MAP3K3 LEAP2 HDC FREM2 DKK1 TTC9 CDH12 BBS10 RIOK1 PTPRR ASB7 SLCO3A1 GREB1 DNAJC1 CSRP1 HGD ABCB4 GRHL2 DEGS2 POMT2 TENT5C MAP2 INTS3 PLK2 SNX31 ZBTB43 ZNF831 TRMT9B EEIG2 ARHGEF37 THSD7B NFKBIZ BCKDHB PLCXD3 ARMC9 CHD6 NUFIP1 ATP1B1 DDI2 SOX9 TSN RAPH1 WASHC5 CRADD AMZ1 MTDH SACK1A THADA HHIPL1 FGF12 BCHE KLHL38 SPATA31D1 SLC40A1 ZNF281 BMPER SLC34A2 CCDC73 HSPA8 VTCN1 TBC1D9 CDH4 MMD CD180 SNX29 SLC25A24 GLCE CDK13 ARL14EP KIF5B GLDN CDKAL1 SLC25A13 PDE4D LBR ESD MTIF3 SLCO4C1 FN1 DIP2B ZDHHC20 MEF2C EIPR1 ADGRL2 NPR3 IGFBP3 ADGRL4 NBN EFCAB3 CAND1 CIZ1 TCF12 ARL5B KALRN PKP4 ARL4A SLITRK6 AP1S3 RAG2 SPATA17 SH3BGR IL26 SH3PXD2B TBL1XR1 EED SLC14A2 PGPEP1L FSIP1 NUAK1 ARSG ETAA1 MPDZ DNAJB6 FAM193B OSBPL9 GABBR2 PCTP ATG5 GDAP2 VPS50 TPD52L1 EDN1 HS3ST3A1 FBXO33 CREG2 ZNF619 KCNG1 LIFR IFNG SLC35A3 ICA1 TTLL4 DTNA BTD UTRN DLG1 GDNF MACROD2 BMPR1B CA12 SPINK4 WDR33 SP4 DLX2 JPT1 SQOR CHCHD3 FHIT STAT4 ZFP36L1 S100A10 ZNF438 LDLRAD4 ATXN7L3B PEX5L KSR2 XPO4 MFAP4 IL1R1 TNRC6A STRADA AUTS2 IKZF2 ARHGEF28 EMC2 UBE2QL1 EPHA6 HOXC13 FAM178B TMEM38B AKR1B1 TRPS1 HTR1E GLRA1 NPAS3 GRIK5 PTRH2 COL5A1 UNK HYDIN PITRM1 AGPAT2 DTWD1 CP PTBP3 ZFP36L2 SIM1 FMN1 SPARCL1 PARD3 WWP1 TSPEAR TOP1 FAM209B RGS18 NHLH2 PTPRJ ABCA12 LANCL2 MSI2 EML5 PARD3B LEO1 SLC38A2 LRATD1 KLF10 RPS29 MARCHF8 ROPN1L MPZL2 TNRC18 SNCAIP SPPL3 TMEM64 VPS54 DYRK2 SEMA6A TRIM71 MEGF9 VIT ARHGAP15 IRF8 IL1B ZBBX TEX47 KDM3A ADGRF4 ABL1 CHSY3 RGS22 MYB ATP6V0D2 PISD FSCB CSTA NECTIN3 YWHAZ MYORG PSRC1 KCNIP1 MARCHF10 STOML3 OSGIN2 APPL2 SDC4 TMC7 TRIB1 SGMS1 RASEF CDKL4 ERMP1 GPR139 AZIN1 NSMCE2 PRDM9 EPB41L5 NBPF4 PCDH10 LPAR3 HS6ST1 SLC25A36 SLC13A1 HAS3 RPS17 RGS2 PLA2R1 MOCS2 PRKCE EVL LATS2 PDE8A FOXQ1 APP CEMIP2 SLC4A10 CFTR ABHD17C KYNU COL5A2 ATP5F1E ADAM30 SLC39A10 HSBP1 SCIN ABI3BP MYO1B CEP350 PKIB PAX9 FHIP2A NR2F2 TANC2 CBLL1 GIN1 SUN1 SORCS1 TMEM74 RALGAPA2 SLC9A8 IL15 FADD DCN NR1I2 CTSL ZHX3 TMEM18 NAALADL2 PRM1 PPM1K INSIG1 PTPN21 TMEM87B DCLK2 ZHX2 AHR MTF1 LARP4 PRL KCNC2 RHOH WWOX SEPTIN9 EFNA5 SDK1 METTL14 NVL CLIP4 PLCB1 SLC2A8 SLC7A13 TSC22D1 LYZL1 POM121L12 ADRA2C WDR20 MAPK6 PIEZO2 FOXP1 ACAD9 PIK3C2G GALNT7 ZG16B TNFRSF11B SMG8 SP3 KRR1 TRAK1 TM2D1 CDCP1 AKAP13 SLC9A4 KCNJ15 SENP8 WDR75 LAMP3 ALCAM HGF GM2A DAP TM4SF18 EYA2 ANGPT1 MRPS9 WDR70 PDE8B CACNA1D GALNT12 GSTP1 MYLK MET FAM174A RETREG1 PRKCH GLTP PRRC1 ICOSLG CAPZA2 RIOX2 PRKAR2B GLI3 STC2 PCSK2 ZMYND11 NOL11 ARAP2 SCG2 PHLDA1 SGCE EBF1 PDE7B CCDC93 TMED10 UBL3 ZSCAN23 PHTF1 TBPL2 CNNM2 ATP6V1H ATIC GPD2 XYLT1 VSTM2A NINL SMIM15 DPP4 SNX2 APBB2 PLA2G4A CUEDC1 CREBRF GEM SYCP2 RNLS SNTG1 TC2N ENPP1 MIOS GATA3 FIGN C3orf70 PKP2 ZBED2 C17orf58 CDH11 ABLIM1 TACSTD2 PHACTR3 GHSR RAPGEF2 SNRPB2 USP3 FLT1 AKNAD1 GRIP1 THEMIS EMILIN2 NR3C1 GAL3ST2 FGF10 WAPL DORIP1 INPP4A CDH18 KIF13A NOG ANO6 SCMH1 ABAT FGFR2 RIN2 PTPRD B4GALT5 AREG VAV3 EMILIN3 TLE4 CCDC71L VWC2L SATB1 KIF3B SEMA3C ACP6 EMCN NUDT12 SLC41A2 SMIM18 DPY19L3 GABRG3 GRAMD2B ST6GALNAC1 SOCS2 MLXIP HMGN1 GRIK2 DMRT3 AGR3 AHCYL1 AXDND1 TLE1 XBP1 SNTB1 ST3GAL5 SLC38A1 UBE2G2 BRINP3 ABCB1 DTNBP1 PLXNC1 ESRRG TRAF3IP2 PDHA2 DUSP6 TP63 ANKRD28 DNAH5 GPATCH1 ARL15 METTL15 REN PMEL NPSR1 FAM169A ATP8B4 MSX2 PPP1R21 C8orf88 PGRMC2 SHISA9 P2RX4 ITGB6 KIAA1614 WDR5B SUCLG2 MC2R ANKRD50 FBXO32 FBP1 SYNDIG1 SWI5 KLHL25 EPHA3 KCNK17 PDE11A MKX CIT KLF4 GJA3 PEAK1 TRPV2 GREB1L KLF6 SLC16A7 KCTD8 MAF TBCA TMEM135 NRCAM C6orf141 ACTR6 CHD1L TMEM171 COL14A1 UQCC5 FOXJ3 HNRNPA3 CTNND2 FURIN ELAPOR2 ZXDC ROBO1 XRCC2 LYZL2 MYO10 EXT2 ZNF608 MRTFB PRKD1 ST3GAL1 FOXP4 SIDT1 PKD1L2 ABLIM3 PIK3CA MAPKAP1 FAM107B YPEL2 LRFN5 SLC38A4 TMEM150C CXCL17 CBLB CLDN1 FOXA2 RHOBTB1 BTC KCNH8 SYBU LRRCC1 TOP6BL PSMA1 CFAP20DC KLF3 OSBPL1A RPA3 PNKD HMGB1 BRINP2 PALLD SPPL2A LRCH1 SPRY4 NFIA PPM1H ZFPM1 KLHDC4 SMPDL3A ZC2HC1A CRISPLD2 ADAD1 RHEB TACR1 ARMC3 NFIB SUCNR1 KLC2 LYNX1 TPD52 SDC2 SLC24A3 PRELID3B CCDC170 DLGAP1 LRRC1 BCL9

Column: 12864_2014_6197_MOESM8_ESM.xlsx-ZNF217_GATA3-Gene_Name
Genes (722): ACACA RASEF AKAP13 SCG2 ATP1B1 PKIB E2F2 ZHX3 PPP2CA RIOK1 PTGFRN USP54 TMED10 ADRA2C ABHD2 KCNG1 STOML3 SNX31 SLC9A8 EBF1 ZNF619 TPD52 EPB41L5 PPM1K ENPP1 WDR33 RIN2 RALGAPA2 SGMS1 SDK1 ZBTB43 ROPN1L SLC31A2 EVL SLC7A13 TM4SF1 AHCYL1 IL1B ABI3BP GLDN MAP7 METTL15 ABCB4 DKK1 INTS3 KCNC2 EPB41L4B ZFP36L1 ZSCAN23 AGPAT2 MGMT KIF13A FGFR2 DORIP1 KIAA1614 PRL ICA1 EML5 SHISA9 ARHGEF28 ATOSA FTCDNL1 FN1 ST6GALNAC1 ZNF608 PNKD SLC34A2 TM2D1 YPEL2 PRKD1 NOL11 UQCC5 GLRA1 HYDIN RHEB PLXNC1 WDR5B AMZ1 FAM169A FOXP4 ZBED2 DLGAP1 SLC25A13 WDR70 ATP6V1H GALNTL6 VIT PIK3C2G CDCP1 SP2 LRCH1 RETREG1 SNX2 GNAQ ZNF831 RAB29 NR2F2 THEMIS EMCN LRRC1 ITGB6 NINL ABCB1 OSBPL9 NBPF4 HMGN1 MTF1 MTDH DENR CEP120 ADGRL4 LRRC4C GRHL2 C17orf58 CA12 TCF7 NTMT2 PRKAR2B ZXDC CNBD1 HNRNPA3 LEO1 BTC IKBKE SPAG17 CD180 SEMA6A SCMH1 ATIC EFCAB3 BCKDHB FAM107B LYZL2 FGF12 PGRMC2 MYLK SUCNR1 ALCAM PRRC1 ZMYND11 PALLD CLDN1 AMOTL2 GJA3 STK17B LARP4 SOX9 MKX PTPN21 DTNA BMPER CEP350 PDE7B DIP2B ARAP2 HAS3 LBR FAM209B SLC41A2 PARD3B ZBBX SDC2 ETAA1 NSMCE2 PKP1 CTSL TANC2 TRIM71 AXDND1 NR3C1 UBR5 HOXC13 WWC2 RABGAP1L APBB2 ACAD9 MAP2 CDH12 TNRC6A FOXA2 CCDC71L SPTSSB SOCS2 CDH18 IGFBP3 WDR75 PDLIM5 PIK3CA CACNA1D CTNND2 TMEM74 TMEM171 KCTD8 EIF4E3 FAM178B CP SLC40A1 ELAPOR2 TSPEAR PDE8B MRTFB CD55 PKD1L2 ADAM30 MAPKAP1 AP1S3 HACE1 GPATCH1 CDKL4 BTD UTRN TP63 SPTBN1 RIMS2 CIT RPA3 MSI2 SPATA17 BRINP2 GRIP1 PKP2 THSD7B GDNF ESR1 AGR3 GREB1 EXT2 TRAF3IP2 WAPL MTIF3 PAX9 BMPR1B ST3GAL5 FSCB SYBU ATP5F1E PISD PRDM9 FHIP2A ABL1 SLC38A2 GABRG3 ATXN7L3B SLC9A4 RAPH1 CEACAM3 SGCE PHACTR3 MOCS2 AADAC SLC39A10 CCDC93 TSN SORCS1 GRIK2 TOP1 RGS22 EPHA6 TBCA DTNBP1 MEGF9 CDH4 NFIA ANO6 LRRCC1 GLIS3 TM4SF18 KLHL25 SLITRK6 WDR20 RGS2 PARD3 TACR1 PPP1R1C COL5A1 TCF12 ARMC3 VAV3 EFNA5 CLIP4 XYLT1 TMEM135 LPAR3 RHOH CYP19A1 GM2A NHLH2 ARL5B ABLIM3 PITRM1 KLF4 TPD52L1 CRISPLD2 ADGRF4 SNCAIP MFAP4 OSBPL1A GALNT7 EDN1 COL5A2 MLXIP SUCLG2 KLF6 NAPG ESD RAG2 KSR2 LYNX1 DPY19L3 TC2N CDH26 FAM174A TBL1XR1 FLT1 KRR1 SLCO3A1 GPR139 ICOSLG MAP3K3 CFTR GBE1 CSRP1 WWP1 KRT8 GNA12 AREG APOBEC3A_B CREG2 NRBP1 ARHGEF37 CBLL1 RAD54B P2RX4 GALNT12 BBS10 PTP4A2 TLE4 INPP4A SPINK4 IL15 FSIP1 LIFR APP SUN1 ZNF281 XRCC2 ACTN1 SMG8 YWHAZ MRPS9 PLK2 SNRPB2 DNAJB6 SIM1 XBP1 AKR1B1 ABAT LAMP3 PPP1R21 MPZL2 PXN HS6ST1 PLD5 NUFIP1 RPS17 PKP4 DNAJC1 GABBR2 UNK WDSUB1 FIGN GSTP1 DPP4 SLC25A36 BCHE SCIN DAP CCDC170 OSGIN2 MIOS SQOR TRMT9B MAF ZHX1 PSMA1 MEF2C FSTL5 DNAJC5B HTR1E SLCO4C1 VSTM2A DCN SYCP2 CUEDC1 TBPL2 ATP8B4 ZNF438 GPD2 PLCXD3 DEGS2 CEP112 OTOL1 MMADHC NPSR1 SPPL3 SEMA3C PLXDC2 DNPEP METTL14 XPO4 FOXJ3 KCNIP1 ZFPM1 ARHGAP15 DNAH5 LAMB1 MINDY3 SLC45A1 FAM193B ABCA1 EED TEX47 CDK13 MYO1B FAM217B ECH1 PMEL PTPRR PTPRJ PRKCH CDKAL1 SPARCL1 RGS18 TBC1D9 PSRC1 CRADD EIPR1 ABHD17C RIOX2 HSBP1 FBP1 KLHL38 JPT1 GAL3ST2 CXCL17 HSPA8 VANGL1 TOP6BL WWOX CCDC73 PERP FADD SLC14A2 TNFRSF11B CHD1L KIF5B ABLIM1 VTCN1 NRP1 ARL4A PTBP3 FBXO32 MMD INSIG1 SLC2A8 MC2R PTRH2 ASB7 SMPDL3A ZFP36L2 MBNL1 KCNJ15 SH3BGR VAT1L NR1I2 PTPRD LEAP2 NPR3 EYA2 DYRK2 ABCA12 DCAF5 RNLS GLCE STRADA MSX2 PLCB1 SATB1 IFNG LYZL1 TMEM64 VWC2L GLI3 SMAD3 GATA3 KLC2 SUCLA2 TACSTD2 CFAP20DC TMEM150C PGPEP1L NFKBIZ MAFB RBM44 AKNAD1 C6orf141 ANKRD50 SLC24A3 SENP8 FBXO33 APPL2 PDE8A ST3GAL1 SDC4 NUDT12 DLG1 RAPGEF2 PDHA2 LANCL2 CAPZA2 MAPK6 SPPL2A KLF3 GRAMD2B NECTIN3 REN FGF10 LDLRAD4 NAALADL2 SLC13A1 DMRT3 THADA RPS29 SLC27A2 CREBRF DCLK2 SACK1B CHD6 HDC ARSG ANKRD28 TRPS1 ARMC9 EMC2 TNRC18 ACP6 HGD PDE4D PLA2R1 SACK1A KDM3A SNTB1 PCTP TTLL4 EMILIN2 MYBPC1 NBN COL14A1 GHSR SYNDIG1 HMGB1 AHR CSTA PCDH10 SLC16A7 NFIB FOXP1 ATG5 MYB FHIT ZHX2 VMP1 SLC25A24 ANGPT1 UBE2G2 SWI5 TLE1 EXT1 EEIG2 WASHC5 TSC22D1 BCL9 OSMR TMEM38B SP4 CEMIP2 LATS2 CBLB SLC38A4 CADPS2 HS3ST3A1 GREB1L IL1R1 IKZF2 IL26 FREM2 CNNM2 PRM1 KALRN TTC9 CNOT11 ARL14EP KIF3B GLTP FMN1 ADGRL2 LMOD3 GEM HHIPL1 NVL SMIM15 PIEZO2 ACTR6 PHLDA1 KYNU EPHA3 HGF PPP3CA SPATA31D1 GDAP2 KCNK17 TMEM18 SIDT1 DLX2 KCNV1 BAGE HIF1A USP3 SH3PXD2B MYORG SP3 NPAS3 PDE11A DTWD1 ARL15 NCOA2 SLC38A1 TENT5C SLC39A6 STAT4 NOG PLA2G4A ESRRG KCNS1 ZNF704 MPDZ ZG16B ZDHHC20 CTSK GIN1 POM121L12 VPS50 KLF10 GRIK5 SPRY4 UBL3 TMC7 TMEM87B DUSP6 FURIN PHTF1 NABP1 TRAK1 TAF13 THEM4 SLC2A2 S100A10 PPM1H PRELID3B ERMP1 SFXN1 LRATD1 UBE2QL1 NRCAM FOXQ1 TMEM131 KLHDC4 CAND1 AZIN1 EPPK1 C3orf70 VPS54 RHOBTB1 MET STC2 BZW1 PCSK2 PRKCE PLEKHA6 EMILIN3 ROBO1 TMTC2 PIP4K2A POMT2 KCNH8 SNX29 TRPV2 B4GALT5 ATP6V0D2 DDI2 BRINP3 PEAK1 MACROD2 IRF8 S1PR3 NUAK1 CHSY3 MYO10 ZC2HC1A TRIB1 ADAD1 SLC35A3 CHCHD3 SLC4A10 PEX5L LRP1B CDH11 CIZ1 AUTS2 SNTG1 LRFN5 MC5R

Column: 12864_2014_6197_MOESM8_ESM.xlsx-ER_ZNF_GATA3-Nearest_Ensembl
Genes (273): DCN LRRC18 TMEM267 BMPER HAPLN2 FBXW8 FIGN EXOC6B TANGO6 BCL6 SPATS2L ANKRD11 PLOD2 MPHOSPH6 ZFP36L1 HNMT ABHD11 PABPC1 FOXP1 SLC1A1 AGR3 TMEM26 NRIP1 GALNT14 AFF3 CXXC5 ELF3 SLC38A2 PTPRO EPS15L1 PTH2R AHR SNX27 GAPVD1 FAXDC2 LRP1B MYB SPAG17 AREG HDGFL1 ITGB1 CACNA1D PINK1 BUB3 CARM1 PKIB KDM8 DOCK4 FOXL1 RERG LURAP1L CIP2A ZNF804B RBPMS ATP8A2 ENTPD3 DEGS1 GPD2 KIAA0319L RANBP9 SIGLEC15 TPBG FGFR2 NAIF1 ACKR3 SYNJ2 SMAD7 TENT5C FAM174B DLG2 XRCC2 PTPN7 COL2A1 KLF10 C17orf58 ART4 ATRNL1 LPP P2RY2 ZFHX3 CERS2 PROX1 TET2 ZMYND11 DHRS2 PIEZO1 OTULINL CDH18 PRKAG2 GREB1 ELAPOR1 BFSP2 SLC40A1 TSC22D2 FGF10 FEM1B IL21R TLE1 MRTFB ETNPPL DAPK1 SHANK2 STIM2 CYP3A43 MLPH TGFBI NOCT NRCAM FRMD3 BOD1 PLEKHF2 BCDIN3D RAB6C ZNF169 C7orf25 CTR9 SPTSSB PITRM1 CRYAA SERPINA3 PIP4K2A KCNU1 LEP PGCKA1 EYA2 TRPS1 ZMYM2 TMPRSS2 GATA3 SYTL2 SCARB1 KICS2 TMPRSS11A ZNF608 PTTG1IP SERINC5 GSE1 BACH1 GNA14 CXXC4 RASEF PPP1R1C MAPKAP1 MOCS2 SIL1 HSPA4 COMP CPEB4 FRS2 AXIN2 TRIM55 XBP1 TLE3 HIVEP3 GNA12 LRATD1 MAST4 SIPA1L2 NECAB1 IGFBP4 E2F8 ACSL3 TMEM220 SYT10 NCKAP5 CCR1 TNRC18 GDNF ASTN2 ZNF703 VEPH1 BTG1 MED13L TBKBP1 HTT CAV2 AP1B1 TBL1XR1 ZFPM1 SPRED2 ANKRD50 INPP4B CEMIP DNAH5 PAK2 CDH1 SLC38A1 COL21A1 PTPRK ZNF385A ALK UQCRFS1 VASH1 KIAA1217 MSI2 PSME4 MREG SPATA9 NR3C1 SH3BP5 MED27 SNX24 FAM110A PIK3R1 SLC1A2 EFCAB9 VCAN ST3GAL1 SH3GLB2 TANC1 N4BP3 ATP6V1D FSCB ZKSCAN1 EBF2 BMPR1B ACTN4 SLC2A9 TRIO NIBAN2 PLEK2 NR2F2 TEX47 ANKRD55 CHGA UMODL1 ABHD2 LRATD2 DNPEP SMIM18 CD180 C6orf141 RMI2 TGOLN2 ANO6 MUCL1 SHH ME3 RHOBTB3 MAP6D1 RNF32 PPP1R15B SH3GL1 MKX FOXD2 SLC24A3 RABEP1 UCK1 TBC1D32 ACKR2 TMPRSS4 ABCA12 TRIP13 GSTM5 FOXA1 EPC1 CPT1A MPDZ KDM4B SEMA3C RIOK1 APPL2 TUT7 CGN CPB2 KLF4 SPSB1 CCN4 VAV3 SMAD3 UTP23 PTGFRN IER2

Column: 12864_2014_6197_MOESM8_ESM.xlsx-ER_ZNF_GATA3-Gene_Name
Genes (272): UQCRFS1 EBF2 SHH CERS2 BCDIN3D SYTL2 HSPA4 NOCT KDM8 CYP3A43 UCK1 XBP1 NECAB1 LRRC18 PTPRO FBXW8 ABCA12 UMODL1 AGR3 PTH2R SIGLEC15 MUCL1 DLG2 PTPRK STIM2 PAK2 CXXC4 BFSP2 RANBP9 ZNF608 DNPEP SIPA1L2 DCN CXXC5 ZNF169 GNA12 SPTSSB CEMIP ZFPM1 SH3GLB2 IGFBP4 ABHD2 C6orf141 TEX47 MPDZ TBC1D32 NCKAP5 FRMD3 RERG SHANK2 RASEF FGF10 AFF3 E2F8 GNA14 EYA2 FRS2 OTULINL ENTPD3 SYNJ2 TLE1 TRIM55 BUB3 PGCKA1 TANC1 SMAD7 GREB1 ETNPPL DAPK1 FOXL1 SNX27 ASTN2 SPAG17 RNF32 RHOBTB3 SH3GL1 SLC2A9 ANKRD50 ANKRD55 RABEP1 FAM174B SH3BP5 TPBG GPD2 KICS2 SPATA9 NR3C1 MYB TMPRSS2 MED13L ALK ZKSCAN1 PLOD2 ACSL3 SLC1A2 ABHD11 TGFBI SPATS2L NR2F2 BACH1 PINK1 ME3 TUT7 BOD1 CD180 VASH1 SLC38A1 COL21A1 GSE1 TRPS1 ANO6 DNAH5 ST3GAL1 N4BP3 CHGA AREG CDH1 PPP1R15B DHRS2 CCN4 EFCAB9 XRCC2 CRYAA KIAA1217 FOXA1 MLPH HAPLN2 KCNU1 SLC38A2 SCARB1 GDNF TBKBP1 BMPR1B ATP6V1D ZNF804B MAPKAP1 ATRNL1 TRIP13 NRIP1 TMPRSS4 FAM110A TBL1XR1 RMI2 SERPINA3 CGN ART4 PPP1R1C VAV3 TMEM220 GATA3 KLF10 APPL2 SPRED2 COL2A1 CPEB4 MKX MAP6D1 FIGN ACTN4 TRIO FGFR2 TGOLN2 CARM1 ZMYM2 KDM4B TSC22D2 RAB6C PIEZO1 SLC40A1 MOCS2 CCR1 CPB2 PTTG1IP SLC1A1 LRATD2 SEMA3C EPS15L1 TMEM26 LEP SMAD3 FSCB MPHOSPH6 AXIN2 P2RY2 FOXD2 INPP4B TNRC18 SPSB1 ZMYND11 LPP HTT MSI2 VEPH1 NIBAN2 CIP2A C7orf25 SLC24A3 C17orf58 ELF3 ZNF488 TANGO6 LURAP1L PLEKHF2 CTR9 AP1B1 TMPRSS11A HIVEP3 PSME4 PTPN7 MRTFB CAV2 VCAN RIOK1 GSTM5 ZFHX3 DEGS1 MREG GALNT14 SIL1 TENT5C SERINC5 HNMT EXOC6B ANKRD11 PTGFRN PLEK2 ELAPOR1 FOXP1 EPC1 LRATD1 BMPER SNX24 PKIB TMEM267 NAIF1 IL21R DOCK4 BTG1 LRP1B FEM1B PIP4K2A IER2 BCL6 MED27 KIAA0319L NRCAM RBPMS ZNF385A CPT1A PIK3R1 CDH18 ATP8A2 PITRM1 FAXDC2 TLE3 GAPVD1 PRKAG2 CACNA1D PROX1 MAST4 ZFP36L1 ZNF703 TET2 ACKR3 KLF4 AHR SYT10 ITGB1 UTP23 PABPC1 HDGFL1 COMP

Column: 12864_2014_6197_MOESM8_ESM.xlsx-ER_GATA3-Nearest_Ensembl
Genes (113): PDE4D KLHL1 LPP SLC2A8 SEMA3C LCORL FTH1 ST6GALNAC3 PLEKHA7 HDGFL3 RALGAPA2 LBH NUDT19 SHH CD55 PLEKHB2 ALDH1A3 UMPS CCDC83 BMPER VANGL1 MECOM ESR1 BTBD9 STARD13 RIN2 HNMT NRIP1 NPEPPS TSC22D2 LYZL1 PLCL1 NRG3 KCNJ15 PTGFRN EDN3 SLC16A10 ERH C1orf21 NHLH2 AIF1L NMD3 RAI14 MAGI3 RHOB PCCB TSHZ3 EXOC4 AFAP1 RPA3 CCDC74A BCL11B SIAH2 SAP30BP RAD51B RNF139 KALRN ALOX5AP CASQ2 HDAC7 NR2F2 TRAPPC9 TMC3 EMP2 HIVEP3 HMCN1 PDPR XYLT1 ISX GSE1 DLG2 RPRM AREG PLK2 PAK4 MMD LYPD6 C8orf88 SOX13 GPR37L1 KLK13 AMOTL1 CARTPT NDUFAF6 MRPL15 ZMYND11 LRP1B PDE1A TMEM64 RUNX1 AP2S1 CALML3 KRT37 CA10 ABCA13 VAV3 ELP3 VWC2L ANKRD46 BANK1 PHACTR1 CNTNAP4 TMEM181 SASH1 ABHD2 FOS SULT2B1 PROSER2 GREB1 ADAM29 RORB VLDLR GATA3

Column: 12864_2014_6197_MOESM8_ESM.xlsx-ER_GATA3-Gene_Name
Genes (113): KALRN RAD51B GSE1 TMEM181 RIN2 NDUFAF6 VLDLR PHACTR1 RORB RNF139 PTGFRN HMCN1 CASQ2 LYPD6 AFAP1 PLEKHA7 CD55 RHOB ESR1 ST6GALNAC3 PLEKHB2 STARD13 FOS PAK4 ADAM29 AP2S1 BMPER ABCA13 SOX13 HDGFL3 PLCL1 ISX CNTNAP4 MECOM EXOC4 LBH ANKRD46 ELP3 BTBD9 UMPS ABHD2 ERH SLC2A8 RAI14 TRAPPC9 VANGL1 BANK1 VAV3 NRG3 EMP2 MAGI3 AREG SEMA3C HIVEP3 CARTPT PDPR NMD3 EDN3 TMEM64 HNMT ALDH1A3 KLK13 MAL2 CCDC74A LPP GREB1 SASH1 MMD RALGAPA2 HDAC7 GPR37L1 RPRM NRIP1 XYLT1 DLG2 SIAH2 SLC16A10 ZMYND11 NPEPPS PCCB GATA3 LCORL ALOX5AP PLK2 AMOTL1 RPA3 PROSER2 C1orf21 RUNX1 FTH1 TSC22D2 SULT2B1 CCDC83 LYZL1 MRPL15 NR2F2 BCL11B TMC3 AIF1L NHLH2 NUDT19 PDE4D LRP1B CA10 SAP30BP VWC2L SHH TSHZ3 CALML3 KLHL1 PDE1A KRT37 KCNJ15
